Gene lists read by software from the paper's tables and supplementary files (Rummagene). Names were converted to human gene symbols, whatever the organism studied; row order is not kept.

Genes (91): OR52J3, RUNX1T1, KDM1A, MSH2, C11orf65, SF3A1, IMPG2, RB1, ELANE, CSF1R, ATRX, JAK1, PIGW, PTPN11, NPM1, BRAF, PML, ASXL1, CREBBP, PHF6, KRT4, KIT, RUNX2, NRAS, CDKN2A, KMT2A, NOTCH1, SRSF2, IKZF1, SF3B1, U2AF1, SRP72, NF1, NEFH, TET1, HAX1, PIK3C2A, PRPF40B, CBL, SMAD4, CEP170, CAVIN2, ABL1, KDM6A, EED, TET2, RARA, GATA2, CDA, IDH2, SMARCB1, SRRM1, HRAS, PCDHB3, ZRSR2, FLT3, RUNX3, CDC42, TP53, MPL, KMT2C, CDK2AP2, KRAS, ATM, WT1, IDH1, PCDHA6, ANKRD26, DNMT3A, SMAD7, NSD1, JAK3, DNMT1, GATA1, JAK2, BCR, EZH1, DNMT3B, FBXW7, PDGFRA, MSH6, TCF3, FREM2, CCND3, SF1, ATP2A2, CEBPA, SUZ12, RUNX1, CARD11, EZH2
Column: 12920_2020_668_MOESM8_ESM.xls-Variants-Gene; 12920_2020_668_MOESM7_ESM.xls-Variants-Gene
Caption: Source data is available for download from the NCBI Sequence Read Archive (BioProjectID: PRJNA3**8**)  Additional file 8 Variants and validation for dataset AML-1 (MS Excel)

Genes (20): ASXL1, CBL, FLT3, EZH2, IDH1, NRAS, KRAS, DNMT3A, ETV6, RUNX1, SF3B1, TP53, TET2, IDH2, U2AF1, CEBPA, ZRSR2, JAK2, SRSF2, MFSD11
Column: 12920_2020_668_MOESM6_ESM.xls-Variants-Gene
Caption: (BioProjectID: PRJNA388411 [57]). The raw variant result tables are provided in Additional files 5, **6**  Additional file 6 Variant calling results from dataset MDS-2 (MS Excel)

Genes (19): SRSF2, ETV6, KRAS, RUNX1, CBL, DNMT3A, U2AF1, NRAS, IDH1, EZH2, FLT3, CEBPA, JAK2, TET2, TP53, ASXL1, IDH2, SF3B1, ZRSR2
Column: 12920_2020_668_MOESM5_ESM.xls-Variants-Gene
Caption: Source data is available for download from the NCBI Sequence Read Archive (BioProjectID: PRJNA388411 [**5**)  Additional file 5 Variant calling results from dataset MDS-1 (MS Excel)

Paper: PMC7001226
